Paper: PMC11697370
Source: Rummagene, which extracts columns of genes from supplementary tables. Genes are given as human symbols even where the study used another organism, and not in the table's order.

Column: mmc1.docx-0-genes
Genes (5): BGLAP BMP2 GAPDH RUNX2 VEGFA
